Paper: PMC9528698 (part 34 of 51)
Source: Rummagene, which extracts columns of genes from supplementary tables. Genes are given as human symbols even where the study used another organism, and not in the table's order.

Column: NIHMS1835045-supplement-Supp_table_43.xlsx-control_LMNA-Gene
Genes (425): ABCC3, ABCC9, ABLIM3, ACP3, ACTG1, ACTN1, ADAM19, ADAM9, ADCY4, ADGRE2, ALPK2, ALS2CL, AMPD2, AMPD3, ANLN, APOBR, AQP9, ARAP1, ARAP2, ARHGAP11A, ARHGAP27, ARHGAP29, ARHGAP9, ASPM, ATP2B1, ATP8B4, AURKB, BATF, BCL3, BCL6, BHLHE40, BMP2K, BRCA2, BRIP1, BUB1, BUB1B, C19orf38, C1R, C1orf54, C21orf58, C4BPB, CALHM2, CASP4, CBFA2T3, CBX6, CCDC170, CCDC200, CCDC88A, CCL2, CCR1, CD14, CD200R1, CD209, CD300E, CD300LF, CD36, CD38, CD44, CD82, CDC45, CDC7, CDCA2, CDCA7, CDCA8, CDCP1, CDK1, CELSR1, CENPF, CENPK, CEP112, CEP55, CHD3, CHEK2, CHST15, CHTF18, CIMAP1B, CIP2A, CIT, CKAP2L, CLASRP, CLEC4G, CLEC7A, CLSPN, CLTA, CMIP, CNN2, CNTN1, COL15A1, COL19A1, COL1A1, COL1A2, COL3A1, COL4A2, COL5A1, COL6A3, CORO1A, CPNE5, CR1, CTSA, CTSB, CTSC, CTSL, CYTH4, DAB2, DCHS1, DDIAS, DEF6, DEPDC1B, DIAPH3, DMXL2, DNMT1, DNMT3A, DOCK3, DOK2, DPF3, DTL, DYSF, E2F7, ECT2, EEPD1, EHBP1L1, EHD1, EIF4G3, EIPR1, EMC10, ENG, ENO1, ENOSF1, ENPP2, ENTPD1, EPAS1, EPB41L3, ESCO2, ESPL1, ETS1, ETV6, EVL, EXO1, EXT1, EZH2, FAM111B, FAM20A, FAM222B, FANCI, FBN2, FCGBP, FCGR1A, FCGR3A, FCN1, FERMT3, FERRY3, FGF13, FHOD3, FIGNL1, FLOT1, FOSL1, FPR1, FYB1, GALM, GALNT6, GEN1, GIMAP7, GK, GK3, GLIPR2, GNA15, GOLGA4, GPR137B, GPR65, GPR85, GPRC5B, GPRIN3, GRAMD4, GRIA4, GRK5, GRXCR2, GTSE1, GUCY1A2, HEG1, HELLS, HIF1A, HIVEP1, HIVEP3, HK3, HMGXB4, HMMR, HPGDS, HPSE, ICAM1, IGFBP4, IGSF6, IKBKE, IL17RA, IL21R, IL4I1, IL4R, IL7, IQCE, IQCK, IQGAP3, ITGA3, ITGAM, ITGAX, JAK3, JAKMIP2, KCNK13, KIF11, KIF14, KIF18B, KIF4A, KIFC1, KIFC3, KITLG, KLHDC3, KNL1, LARGE1, LAT2, LFNG, LGMN, LILRA5, LILRA6, LILRB1, LILRB2, LIMCH1, LIMK1, LIMK2, LITAF, LMNB1, LMTK1, LONRF3, LPAR5, LPAR6, LPCAT1, LRP1, LRP4, LRRC4C, LST1, LY96, MACF1, MAP2K3, MAP3K1, MAPK13, MARCKS, MARCO, MCC, MCM10, MCTP2, MCUB, MELK, MGME1, MIDN, MILR1, MKI67, MKNK1, MMP9, MNDA, MPP1, MRC2, MRPS6, MTCL2, MXD1, MYBL1, MYBL2, MYH6, MYO1F, MYO1G, MYO9B, NABP1, NAIP, NBEAL2, NCAPG, NCAPG2, NCAPH, NECTIN2, NEIL3, NEURL2, NFKB2, NHSL2, NIBAN1, NIBAN2, NLRC5, NLRP12, NOTCH1, NPL, NRP1, NRP2, NUP210, NUSAP1, OLFML2B, ORC1, P2RX1, PARP14, PARPBP, PCNX1, PDE1B, PDE1C, PDGFRB, PGAP1, PHLDB1, PIF1, PIK3R6, PIM1, PIM3, PKM, PLAU, PLCB2, PLEKHG2, PLIN3, PLTP, PNP, POLQ, PPARD, PPM1M, PRAM1, PRICKLE1, PRKAR1A, PRKCA, PROS1, PRR11, PSTPIP1, PTGIR, PTGS1, PTPA, PTPN2, PTPN22, PTPRE, RAB30, RAB3IL1, RAB7B, RAC2, RAD51AP1, RASGRP3, RASGRP4, RASSF5, RECQL4, RELB, RELT, RGMA, RHOU, RUBCNL, RUNX1, RXRA, S100A4, S100A8, S100A9, SCLT1, SDC3, SEL1L3, SEMA4A, SEMA4B, SEPTIN9, SFXN1, SH2B2, SH3RF3, SHCBP1, SIGLEC7, SIGLEC9, SLC12A7, SLC16A3, SLC2A3, SLC2A5, SLC38A7, SLC39A8, SLC43A3, SLC9A9, SMPDL3A, SNX6, SOCS3, SPC24, SPC25, SPTBN5, SREBF1, SRGAP3, ST18, STAT1, STEAP4, STIL, STING1, STK32B, SYNJ2, TACC3, TBC1D2, TCF19, TCIRG1, TGFBI, TIMELESS, TIMP1, TK1, TLE3, TLN2, TMC6, TMC8, TMEM106A, TMEM26, TMEM94, TNC, TOP2A, TOX, TPM4, TPP1, TPRG1, TPX2, TROAP, TRPV4, TTYH3, TUBA1A, TUBB, TXK, TYMP, VASP, VAV1, VCAN, VPS9D1, WARS1, WDHD1, WSB1, XBP1, YES1, ZEB2, ZFP36L1, ZNF335, ZNF385D, ZNF710, ZNF804A, ZWINT

Column: NIHMS1835045-supplement-Supp_table_43.xlsx-control_PKP2-Gene
Genes (195): ABCC3, ABCC9, ABCG1, ABLIM3, ACTN1, ADCY4, ADGRE2, AMPD3, ANLN, AQP9, ARAP2, ARHGAP27, ASPM, BATF, BCL3, BMF, BRD9, BRIP1, BUB1, C21orf58, C4BPB, CBFA2T3, CCR1, CD200R1, CD209, CD300E, CD38, CD82, CDCP1, CDH2, CDK1, CENPF, CHD3, CHRM2, CHST15, CLASRP, CLEC4G, CMIP, COL1A1, COL1A2, COL3A1, COL6A3, COL8A1, CORIN, CPNE5, CR1, CTSA, CTSC, CTSL, DAB2, DEF6, DGKZ, DIAPH3, DMXL2, DNMT1, DYNLT5, DYSF, ECT2, EEPD1, EHD1, EIF4G3, ENG, ENPP2, ETS1, EZH2, FAM20A, FBN2, FBXL7, FCGR1A, FERRY3, FGF12, FHL2, FLOT1, GATA4, GIMAP7, GTSE1, H4C3, HEG1, HELLS, HIVEP3, HK3, HMOX1, HPSE, ICAM1, IER5L, IGFBP4, IL21R, IL4R, IL7, JAK3, KCNK13, KIF18B, KIFC1, KIFC3, KITLG, KLHDC3, KNL1, LDB2, LFNG, LILRA5, LILRA6, LILRB1, LILRB3, LIMK1, LIMK2, LMNB1, LMTK1, LRP1, LY96, MAP2K3, MAPK13, MARCO, MAST4, MCC, MCTP2, MELK, MILR1, MKI67, MMP9, MPDU1, MPP1, MROH1, MTCL2, MYH6, MYOCD, MYPN, NABP1, NBEAL2, NCAPG, NDC80, NEIL3, NIBAN2, NLRP12, NOTCH1, NRP2, NUSAP1, OGDH, OLFML2B, PDE1B, PDE1C, PIK3R6, PIM1, PIM3, PLAU, POLQ, PRAM1, PRICKLE1, PRKCA, PSTPIP1, PTPN2, PTPRE, RELB, RELT, RRBP1, RUBCNL, RUNX1, RXRA, S100A8, S100A9, SBNO2, SDC3, SEPTIN9, SH2B2, SH3RF3, SIGLEC7, SIGLEC9, SLC38A12, SLC38A7, SLC8B1, SMPDL3A, SNX6, SORBS2, SREBF1, SRGAP3, SYNJ2, TACC3, TBC1D2, TGFBI, TIMELESS, TLE3, TMC6, TMEM26, TNC, TOP2A, TPRG1, TPX2, TRPV4, UNC5B, VASP, VAV1, VCAN, VPS9D1, YES1, ZNF710, ZYX

Column: NIHMS1835045-supplement-Supp_table_43.xlsx-control_PVneg-Gene
Genes (64): ADGRE2, ANLN, ASPM, BATF, BCL3, BHLHE40, BRIP1, BTG3, BUB1B, C21orf58, C4BPB, CD300E, CD44, CDCP1, CENPF, CHST15, CLSPN, CR1, CTSL, DEPDC1B, DIAPH3, DTL, EREG, EZH2, FAM111B, FMNL1, FOSL2, GLIPR2, GTSE1, HK3, IL17RA, KIF18B, KIFC1, KITLG, KNL1, LMTK1, MCTP2, MELK, MIDN, MKI67, MTCH1, MTHFD2, NCAPG, NECTIN2, NEIL3, PLSCR1, POLQ, PRICKLE1, PSTPIP1, PTPRE, S100A8, S100A9, SAT1, SEMA4A, SH2B2, SLC2A3, SOCS3, SPP1, TGFBI, THBS1, TMC6, TOP2A, TPM4, TYMP

Column: NIHMS1835045-supplement-Supp_table_43.xlsx-control_RBM20-Gene
Genes (63): ABLIM3, ACTN1, ANLN, BATF, BRIP1, BUB1B, C4BPB, CCL2, CCR1, CDCA7, CDCP1, CENPF, CENPK, CLEC7A, CR1, CTSL, DDIAS, DEPDC1B, DIAPH3, DOCK3, ENPP2, EVL, FAM111B, FAM20A, FCGBP, FCGR3A, FN1, FPR1, GTSE1, HELLS, HIVEP3, HK3, ICAM1, KIF4A, KIFC3, KITLG, KNL1, LRRC4C, MILR1, MKI67, MMP9, NABP1, NLRC5, NRP2, NUSAP1, PNP, POLQ, PRICKLE1, RHOU, SEMA4A, SIGLEC9, SLC39A8, SPP1, STIL, SUN2, TACC3, TNC, TPM4, TPRG1, TPX2, TRPV4, TYMP, YES1

Column: NIHMS1835045-supplement-Supp_table_43.xlsx-control_TTN-Gene
Genes (509): ABCA7, ABCC3, ABCG1, ABHD3, ABL2, ABLIM3, ACP3, ACTG1, ACTN1, ADAM19, ADAM28, ADAM9, ADARB1, ADCY4, ADGRE1, ADGRE2, AKR1A1, AMPD2, AMPD3, ANLN, APOBR, APOLD1, AQP9, ARAP2, AREG, ARHGAP11A, ARHGAP27, ARHGAP9, ARHGEF3, ARMH1, ARPC1B, ASPH, ASPM, ATF5, ATP13A3, ATP2B1, ATP8B4, AURKB, BANK1, BASP1, BATF, BAX, BAZ1A, BCL11A, BCL3, BCL6, BHLHE40, BLNK, BRCA2, BRIP1, BTBD18, BUB1, BUB1B, C1R, C21orf58, C4BPB, C5AR1, C7, C9orf72, CACNA2D3, CALHM2, CARD19, CASP4, CBFA2T3, CCL18, CCL2, CCL4, CCL4L2, CCNF, CCR1, CD14, CD200R1, CD209, CD300A, CD300E, CD300LF, CD36, CD37, CD38, CD44, CD68, CD82, CDC45, CDC7, CDCA2, CDCA7, CDCP1, CDK1, CELSR1, CEMIP2, CENPF, CENPK, CEP152, CEP55, CERK, CHEK2, CHST15, CIMAP1B, CIP2A, CIT, CKAP2L, CLASRP, CLEC4G, CLEC7A, CLIP2, CLSPN, CLTA, CMIP, CNN2, CNTN1, COL15A1, COL19A1, COL1A1, COL3A1, COL4A2, COL5A1, COL5A2, COL6A3, CORO1A, CR1, CREM, CTSA, CTSB, CTSC, CTSL, CTSZ, CUX2, CXCL2, CYTH4, DAB2, DDIAS, DEF6, DEPDC1B, DGKI, DHX34, DIAPH3, DMXL2, DNAJC5, DNMT1, DNMT3A, DOCK10, DOCK3, DOCK4, DOK2, DOK3, DRAM1, DRC10, DTL, DYNLT5, DYSF, E2F2, ECT2, EEIG2, EEPD1, EHBP1L1, EHD1, EIF4G3, EIPR1, EMC10, EMC3, EMP1, ENG, ENO1, ENPP2, ENTPD1, EPAS1, EPB41L3, EREG, ESCO2, ESPL1, EXO1, EXOC6, EXT1, EZH2, FABP4, FAM107B, FAM111B, FAM20A, FAM222B, FANCA, FANCD2, FANCI, FCAR, FCER1G, FCGBP, FCGR1A, FCGR3A, FCN1, FERMT3, FERRY3, FLNA, FLNB, FLOT1, FOSL1, FOSL2, FPR1, FPR3, FSCN1, FSIP1, FYB1, GALM, GCNT2, GDPD1, GGA1, GK, GK3, GLA, GLIPR2, GNA14, GNA15, GNPTG, GPC6, GPD2, GPR85, GPRIN3, GRAMD4, GTSE1, HAVCR2, HBEGF, HCK, HELLS, HEXB, HIF1A, HIVEP1, HIVEP3, HK3, HMGN2, HMMR, HMOX1, HPSE, ICAM1, IER3, IGFBP4, IKBKE, IL10, IL17RA, IL1B, IL21R, IL4I1, IL4R, IL7, INPP4A, IQGAP3, ITGAL, ITGAM, JAK3, JAKMIP2, KAZN, KCNK13, KIF11, KIF14, KIF18B, KIF23, KIF2C, KIF3C, KIF4A, KIFC1, KIFC3, KITLG, KLF10, KLHL13, KNL1, KPNA2, LAT2, LFNG, LGMN, LILRA5, LILRA6, LILRB1, LIMK2, LITAF, LMNA, LMNB1, LMTK1, LONRF3, LPAR5, LPAR6, LRP1, LRRC4C, LY96, MACF1, MAP2K3, MAPK13, MARCHF2, MARCKS, MARCO, MB21D2, MBOAT7, MCC, MCM10, MCTP2, MCUB, MEF2C, MELK, METRNL, MGST1, MIDN, MILR1, MKI67, MKNK1, MLXIPL, MMP9, MND1, MNDA, MPP1, MRC2, MSR1, MX2, MXD1, MYBL2, MYO10, MYO1G, NABP1, NADK, NAGK, NAIP, NAMPT, NBEAL2, NCAPG, NCAPG2, NCAPH, NCF2, NCF4, NDC80, NECTIN2, NEDD9, NEIL3, NEURL2, NFAM1, NFKB2, NFKBID, NHSL2, NIBAN2, NLRC5, NLRP12, NOD2, NOTCH1, NPL, NR4A1, NR4A2, NR4A3, NRP1, NRP2, NUP210, NUSAP1, OAF, OAZ2, OPA3, ORC1, ORC6, OSCAR, PAQR3, PARP14, PARPBP, PC, PCNX1, PDGFRB, PIF1, PIK3R6, PIM1, PIM3, PKM, PLA2G2A, PLAU, PLAUR, PLBD2, PLEKHG2, PLEKHM1, PLSCR1, PLTP, PNP, POLQ, PPARD, PPM1M, PPP1CC, PRAM1, PRKAR1A, PRKCA, PROS1, PRR11, PSAP, PSTPIP1, PTGIR, PTGS1, PTPN2, PTPN22, PTPN6, PTPN7, PTPRE, PXN, RAB20, RAB7B, RABEP2, RAC2, RAD51AP1, RAD54B, RAD54L, RASGRP3, RASGRP4, RASSF2, RASSF5, RELB, RELT, RFX2, RGS2, RHOU, RNF19B, RUBCNL, RUNX1, RXRA, S100A11, S100A4, S100A8, S100A9, SAMSN1, SASH1, SBNO2, SCLT1, SDC3, SDS, SEMA4A, SEMA4B, SEPTIN9, SESN2, SFI1, SFXN1, SH2B2, SH3RF3, SHCBP1, SIGLEC9, SLC12A7, SLC15A3, SLC16A10, SLC16A3, SLC2A3, SLC2A5, SLC38A12, SLC38A7, SLC39A8, SLC43A3, SLC8B1, SLC9A9, SMPDL3A, SNX6, SNX8, SOCS3, SP140, SPC25, SPG21, SPP1, SPTBN5, SREBF1, SRGAP3, ST18, ST3GAL1, STAT1, STAT4, STIL, STK32B, STX4, SUN2, SYNJ2, TBC1D2, TCF19, TCF4, TEC, TFRC, TGFBI, THBS1, TICAM1, TIMELESS, TK1, TLE3, TLN2, TMC6, TMC8, TMEM106A, TMEM150B, TMEM26, TMTC2, TNC, TOP2A, TPM4, TPP1, TPRG1, TPX2, TREML1, TRERF1, TROAP, TRPV4, TTYH3, TXK, TYMP, UBASH3B, VASP, VAV1, VCAN, VDR, VMP1, VPS9D1, VWCE, WSB1, XRCC2, YES1, ZEB2, ZFP36L1, ZNF710, ZNF804A, ZWINT

Column: NIHMS1835045-supplement-Supp_table_44_4.xlsx-control_LMNA-Gene
Genes (60): ABLIM3, ADGRE2, AGFG1, APOD, ARL4C, BMP6, CCL2, CD14, CD300E, CD44, CEMIP2, CHST15, CLDN7, CR1, CREM, CTSL, CX3CR1, DAAM2, DCN, DUSP11, EMP1, EPB41L3, FCER1G, FCGBP, FGF14, FPR1, FSCN1, GK, HIF1A, HIVEP1, HSP90B1, LGMN, LILRA6, LILRB5, LITAF, LSAMP, LYVE1, MGAM, MGP, NAMPT, NEURL2, NRP2, ORAI3, PAQR3, PLTP, PLXDC1, RNF150, RPGRIP1, SERPINE1, SH3RF3, SLC16A10, SLC2A3, ST18, TEX9, TIMP1, TMEM216, TVP23B, VCAN, VIL1, ZNF740

Column: NIHMS1835045-supplement-Supp_table_44_4.xlsx-control_PKP2-Gene
Genes (77): ABCA1, ABCA6, ARID5B, ARL4C, ARL6, CCL2, CD14, CD300E, CD44, CEMIP2, CHST15, CR1, CREM, CTSL, CX3CR1, DAAM2, DET1, DMXL2, DOCK4, DRC10, EEPD1, EMP1, ENPP2, EPB41L3, F13A1, FAM107B, FAM20A, FCGBP, FGF14, FN1, FPR1, FSCN1, FSIP1, GK, H1-4, HIF1A, HIGD1C, HIVEP1, HIVEP3, HMGXB4, HMOX1, HRH1, IKBKE, IL4I1, KL, LEAP2, LGMN, LILRB5, LONRF3, LSAMP, MALT1, ME1, MGAM, MILR1, NRP1, NRP2, PPARG, PSD3, RAB30, RAP2B, RELB, RHOH, RNF150, SH3RF3, SLC16A10, SSH1, ST18, ST8SIA4, TBC1D30, THBS1, TXNL4B, USP43, VCAN, VIL1, ZNF577, ZNF641, ZSWIM6

Column: NIHMS1835045-supplement-Supp_table_44_4.xlsx-control_PVneg-Gene
Genes (18): ANO8, AREG, BCL2L14, BMP6, CD300E, CDH4, CXCL3, FCER1G, FCGBP, IL1R2, NEURL2, RNF150, SDF2L1, SDK1, SH3RF3, SLC11A1, THBS1, TMEM273

Column: NIHMS1835045-supplement-Supp_table_44_4.xlsx-control_RBM20-Gene
Genes (9): CR1, CTSL, FCGBP, HRH1, LGMN, LSAMP, NRP2, SH3RF3, SPRY2

Column: NIHMS1835045-supplement-Supp_table_44_4.xlsx-control_TTN-Gene
Genes (47): ABCA1, AGFG1, AREG, ARL4C, BMP6, C5AR1, CABLES1, CD14, CD300E, CD44, CEMIP2, CRACDL, CREM, CTSB, CTSL, DOCK4, EIF4G3, EPB41L3, FCGBP, FSCN1, GK, GPR84, HIF1A, HSP90B1, IL36R, KL, LGMN, LILRB5, LYVE1, MXD1, NAMPT, NCF4, PLEKHG2, PRKCA, PRMT2IP, RAP2B, RNF103-CHMP3, S100A9, SH3RF3, SLC16A10, TBC1D30, TGFBI, THBS1, TIMP1, VCAN, VIL1, VWCE

Column: NIHMS1835045-supplement-Supp_table_27_8.xlsx-control_LMNA-Gene
Genes (836): AAMP, ABCB9, ABHD8, ABT1, ACADVL, ACHE, ACP2, ACTB, ADA, ADAMTS4, ADAMTS5, ADAMTS9, ADCY2, ADCY4, ADCYAP1R1, ADISSP, ADRB1, ADRM1, AGBL1, AGBL5, AGPAT2, AGT, AHR, AKAP19, AKR1A1, ALG3, ALKBH2, ANAPC1, ANAPC11, ANGPT2, ANGPTL1, ANGPTL4, ANKRD37, ANXA10, AP2S1, APBB1, APEX1, APOBEC2, APOD, APOE, AQP7, ARAF, ARF5, ARF6, ARFRP1, ARHGDIA, ARID3A, ARL6IP5, ARMC9, ARMH1, ARPC1B, ARPC5L, ASB2, ASPHD1, ASRGL1, ATAD3A, ATF6B, ATG101, ATP1B1, ATP1B3, ATP2C2, ATP5F1D, ATP5F1E, ATP5MC1, ATP5MC2, ATP5ME, ATP5MG, ATP5MJ, ATP5MK, ATP5PD, ATP5PF, ATP6AP2, ATP6V0B, ATP6V1G1, ATRAID, AUP1, AURKAIP1, AXL, B2M, B3GAT2, BAG1, BAG4, BAHCC1, BANF1, BANK1, BASP1, BCAM, BCAP31, BCKDK, BCL3, BCO2, BGN, BHLHE40, BICDL1, BIN3, BMX, BOLA3, BPGM, BRIX1, BRK1, BSG, C14orf119, C1QBP, C1R, C1orf56, C2orf68, C3, C8orf34, CALHM2, CALM3, CALN1, CARD19, CARHSP1, CASP9, CAVIN2, CAVIN3, CBX6, CCDC124, CCDC200, CCDC73, CCL2, CCR10, CD151, CD248, CD63, CD9, CDC37, CDC42EP1, CDC42EP2, CDH13, CDK2AP2, CDK4, CDK5RAP3, CEBPB, CENPT, CFAP92, CFD, CFL1, CHCHD10, CHLSN, CHPF2, CHST9, CIAO2B, CIB1, CLIC1, CLIP2, CLMP, CLNK, CLSTN3, CNTNAP2, CNTNAP5, COCH, COL15A1, COL1A1, COL6A2, COMMD6, COPE, COPG2, COPS6, COPS9, COX5A, COX5B, COX6B1, COX6C, COX7A1, COX7A2, COX7B, COX7C, COXFA4L2, CPNE4, CPNE9, CREB3, CRIP2, CRISPLD2, CSMD1, CST3, CTNNA2, CTSA, CTSB, CUTA, CXCR4, CYB5R3, CYBA, CYC1, CYCS, CYGB, DAD1, DAZAP2, DBI, DCC, DCDC1, DCHS2, DDAH2, DDIT3, DDIT4, DDT, DDX39A, DIO2, DISC1, DNAH17, DOCK3, DOK1, DPAGT1, DPF1, DPP10, DPP6, DPP7, DRAP1, DRC2, DSCAM, DTX3, DUOX1, DUS2, DUS3L, DUSP1, DUSP22, DYNLL1, ECE1, ECM1, EDA, EFCAB5, EHD2, EIF5A, ELOB, ELOF1, EMC6, EMC7, EMCN, EMD, EMILIN1, EML3, EMP3, ENO1, ENTPD2, EPHA2, ERH, ERP29, ESRRA, ESRRB, FABP5, FADS1, FAM20A, FAM221A, FAM43A, FAM50A, FARSA, FAU, FBLIM1, FBXL15, FGF12, FGF7, FHL2, FHOD1, FLOT1, FLYWCH2, FRMD5, FSD2, FTH1, FTL, FXYD5, FYRD1, G0S2, GABBR2, GADD45B, GALNTL6, GAPDH, GAS7, GDPD1, GET3, GGACT, GGT5, GLA, GLOD4, GNG11, GPAA1, GPANK1, GPAT2, GPC5, GPC6, GPER1, GPS2, GPX3, GRIK1, GSS, GSTK1, GSTP1, GTF3C6, GUK1, H1-0, H2AC6, H3-3B, HCFC1R1, HDAC1, HES1, HIC1, HINT2, HLA-A, HLA-C, HLA-E, HMBS, HNRNPA0, HNRNPH2, HOOK2, HOXB2, HSBP1, HSD17B10, HSPB1, HSPB3, HTRA2, IDH3B, IDH3G, IFI27, IFI6, IFIT3, IFITM2, IFITM3, IFRD2, IGFBP5, IGFBP6, IL18, IL32, IMP3, IMP4, IMPDH2, INSRR, IQCH, IRF1, IRF2BPL, ISG15, ISOC2, ISYNA1, ITGAL, ITPKB, JAGN1, JTB, JUNB, KANK3, KATNAL2, KAZN, KCNJ6, KCNJ8, KCNQ1, KCNQ5, KCNV2, KIFC3, KLF10, KNG1, KSR2, LAMA1, LAMTOR5, LAPTM4A, LDHA, LDHB, LGALS1, LGALS2, LINGO2, LMAN2, LMNA, LRCH4, LRP1B, LRP4, LRRC32, LRRC4C, LRRC9, LRRN1, LSAMP, LY6E, LYSMD2, MACROD2, MAFF, MAGED2, MALRD1, MAN2B1, MAP1A, MAP3K19, MAP3K8, MAPT, MCC, MCFD2, MCTP1, MED22, MED31, MEF2C, MEST, MFGE8, MGAT4C, MGP, MGST1, MID1IP1, MIDN, MIEN1, MKRN3, MLF2, MMAB, MOB4, MOV10, MPDU1, MPG, MRPL14, MRPL28, MRPL32, MRPL34, MRPL54, MRPL55, MRPS21, MRPS34, MRPS6, MRRF, MRTO4, MSC, MT-CO1, MT-ND1, MT-ND2, MT-ND4, MT1E, MT2A, MTCH1, MYBBP1A, MYC, MYDGF, MYH13, MYH6, MYH7B, MYL6, NAB2, NALF1, NAT9, NAV1, NAXE, NBL1, NBPF19, NDUFA1, NDUFA12, NDUFA6, NDUFAF1, NDUFAF3, NDUFB11, NDUFB2, NDUFB7, NDUFC1, NDUFS3, NDUFS5, NDUFS7, NDUFS8, NELFE, NEURL2, NFE2L3, NGDN, NGF, NHERF2, NHP2, NID2, NIPSNAP1, NOL7, NOP10, NOP16, NOP53, NPC2, NR4A3, NRG3, NRSN2, NT5DC2, NTM, NUPR1, OAZ2, OCEL1, OCLN, OLFM2, OOEP, OS9, OST4, OTUB1, OXA1L, P3H4, P4HB, PACSIN3, PAM16, PCBP1, PCBP3, PCGF2, PCOLCE, PDE10A, PDE4B, PDE6C, PDE7B, PDGFRB, PEX5L, PFDN2, PFDN5, PFDN6, PFKFB2, PFN1, PGCKA1, PGF, PGRMC1, PHLDB3, PIH1D1, PIK3C2G, PINLYP, PIP4K2C, PIP4P1, PITPNC1, PKM, PLA2G2A, PLAC9, PLEKHA7, PLEKHG3, PLET1, PLIN2, PLK3, PLN, PLP2, PLPBP, PLTP, PNKP, PNRC1, POLD2, POLR2C, POLR2E, POLR2G, POLR2K, POLR2L, POLR2M, POU5F1, PPIB, PPP1CA, PPP1R14A, PPP1R16A, PPP1R18, PPP1R1C, PPP1R3C, PPP4C, PPT1, PQBP1, PRDX1, PRDX4, PRELID1, PRKACA, PRMT9, PRR13, PSMA7, PSMB3, PSMB6, PSMC4, PSMC5, PSME1, PSMG3, PTGES2, PTGIR, PTMA, PTP4A3, PTPA, PTPRD, PTPRO, PTPRT, PXDNL, PYURF, QPCTL, QTRT1, RAB11A, RAB20, RAB26, RAB34, RABAC1, RAD23A, RAI14, RALYL, RAPGEFL1, RARRES1, RASGRF2, RASSF1, RBFOX1, RBM42, RBM47, RBM8A, RCC1, RCN1, RELB, RFXANK, RHBDD2, RHOC, RHOG, RHOT2, RNASE1, RNF122, RNF167, RNF212B, RNF24, RNF5, ROBO2, RPL10, RPL10A, RPL11, RPL12, RPL13, RPL13A, RPL14, RPL15, RPL18, RPL19, RPL21, RPL22L1, RPL23, RPL23A, RPL27, RPL27A, RPL28, RPL29, RPL3, RPL31, RPL32, RPL34, RPL35, RPL35A, RPL36, RPL37A, RPL38, RPL4, RPL41, RPL7, RPL7A, RPL8, RPLP0, RPLP1, RPLP2, RPS11, RPS13, RPS14, RPS15, RPS15A, RPS18, RPS19, RPS19BP1, RPS2, RPS20, RPS23, RPS24, RPS25, RPS27, RPS27A, RPS28, RPS29, RPS5, RPS6, RPS8, RPS9, RPSA, RTL8A, RUVBL1, RUVBL2, RYR3, S100A10, S100A11, S100A4, S100A6, SATL1, SCAMP2, SCAMP3, SCNM1, SCUBE3, SDC2, SDR39U1, SEC61B, SELENOK, SELENOM, SEMA3A, SEPTIN6, SERF2, SERHL2, SERP1, SERPINF1, SERPING1, SERPINH1, SERTAD3, SF3A2, SGCZ, SH2D3C, SH3BGRL3, SH3GL2, SH3RF2, SHC4, SHFL, SHISA5, SHMT2, SLC12A7, SLC22A3, SLC25A39, SLC25A5, SLC25A6, SLC2A3, SLC2A4, SLC2A6, SLC35B1, SLC39A1, SLC39A13, SLC39A7, SLC41A1, SLC47A1, SLC4A3, SLC51A, SLC60A1, SLC7A5, SLFNL1, SMG6, SMIM10, SMIM20, SMIM30, SMYD1, SNCG, SNRPB2, SNRPD2, SNRPE, SNRPG, SNTG1, SNX33, SOCS3, SORCS1, SPAG16, SPAG7, SPCS1, SPDYE1, SPDYE16, SPDYE2, SPDYE5, SPHKAP, SPNS1, SPON2, SRP14, SRPRA, SRPX2, SSR2, SSR4, SSTR2, ST3GAL5, ST8SIA1, STING1, STK32C, SUMF2, SUMO1, SUMO3, TAC4, TAF6L, TAGLN2, TBC1D22B, TBX20, TBXAS1, TCEAL1, TCEAL8, TCEAL9, TCF7, TENM4, TEX14, TF, TGFB1I1, TGFBI, THBS1, THBS4, TIMM44, TIMM8B, TIMP1, TINAGL1, TM4SF1, TMA7, TMED2, TMED9, TMEFF2, TMEM132D, TMEM147, TMEM184B, TMEM208, TMEM214, TMEM219, TMEM258, TMEM38A, TMEM69, TMSB10, TMSB4X, TNFRSF1A, TOB1, TOMM40, TP53I11, TPGS1, TPI1, TPM2, TPPP3, TRAPPC2L, TRMT1, TRMT112, TRPC3, TSPAN15, TSPO, TTC7A, TTYH1, TUBA1B, TUBB, TUBB4B, TUFM, TUSC2, TXNRD1, TYMP, UBA52, UBASH3B, UBL5, UBXN1, UBXN2B, UNC5D, UQCC3, UQCRB, UQCRQ, URM1, UROD, USH2A, USP2, USP39, USP5, VASN, VASP, VMA12, VSIG2, VSIR, WDR45, WDR54, WDR74, WDR77, YIF1A, YIPF2, YWHAH, ZFAND2B, ZNF16, ZNF3, ZNF331, ZNF385A, ZNF521, ZNF565, ZNF669, ZNF845

Column: NIHMS1835045-supplement-Supp_table_27_8.xlsx-control_PKP2-Gene
Genes (463): ABCF1, ABLIM3, ACLY, ACP2, ADA, ADAM19, ADAM23, ADAMTS4, ADAMTS9, ADCY4, ADCY6, ADCYAP1R1, ADGRE5, ADISSP, ADRB1, AGBL5, AHI1, AK9, ALKBH2, ALPK2, ANGPT2, ANGPTL4, ANKDD1A, AP1B1, AP1S2, AP2S1, APEX1, APOBEC2, AQP7, ARAF, ARAP3, ARFRP1, ARHGEF2, ARHGEF40, ARID5A, ARMCX3, ARPC5, ATP1B1, BACH1, BAHCC1, BCAM, BCL3, BGN, BHLHE40, BICDL1, BTBD19, C14orf119, C8orf33, CABLES1, CALHM2, CAPN1, CAV1, CCDC9, CCL2, CD44, CDC37, CDC42EP1, CDC42EP3, CDH20, CENPO, CHD4, CHRD, CHSY1, CIAO1, CLIP2, CLK2, CLSTN3, CLVS2, CMTM7, COL12A1, COL3A1, COL6A2, COPS6, COXFA4L2, CREB3, CSF1, CSF1R, CSKMT, CTSB, CWC25, DAP, DAPK2, DCHS2, DDIT3, DDX18, DDX39A, DDX49, DEPDC4, DIAPH3, DIO2, DLG4, DMAC2, DNAAF2, DNMT1, DNTTIP2, DOCK3, DOCK6, DPF1, DPH6, DRAP1, DRC2, DRC4, DUS2, E4F1, ECE1, EDNRA, EHD2, EIF2S2, EIF3J, EIF5B, ELK3, EMP3, ENPEP, EPHA2, ESAM, ESRRA, FADS1, FAM110B, FAM20A, FAM43A, FAM50A, FBLIM1, FGF12, FHOD1, FJX1, FKBP10, FLOT1, FOXS1, FRMD5, FSD2, FTSJ1, G0S2, GABBR2, GBE1, GEM, GGCX, GGT5, GNL3, GPANK1, GPATCH2, GPER1, GPR20, GRIK1, GSS, GSTK1, GTF3C6, GUCY1A1, H4C3, HAPLN3, HES1, HEXIM1, HEY2, HGF, HIC1, HNRNPAB, HOOK2, IER5L, IFI16, IFIT2, IFIT3, IKBIP, IL18, IMP3, IMP4, ISOC2, ISYNA1, ITGA3, ITPKB, ITPRID1, KANK2, KANK3, KATNAL2, KAZN, KCNQ1, KCP, KLF10, KLHL31, KNG1, KNOP1, L3HYPDH, LAT2, LBH, LDHA, LEAP2, LGALS2, LGALSL, LIPA, LMNA, LMOD3, LOXL2, LRCH4, LRP4, LRRC23, LRRC32, LRRC39, MAFF, MAP1A, MAP2K3, MAP3K8, MAPK3, MAPT, MARCHF2, MATCAP1, MCAM, MCC, MCFD2, MCRS1, MED29, MEF2C, MEIOC, MEST, MGLL, MGP, MICALL2, MIDN, MIF4GD, MLF2, MOV10, MPDU1, MPG, MRPL32, MRPL34, MRPL57, MRTFB, MSC, MSH6, MT-ND2, MT1M, MTCH1, MTX3, MUS81, MYBBP1A, MYC, MYH6, MYL6, MYL7, MYL9, MYO1H, NAB1, NAB2, NARS1, NAT9, NAV1, NEURL1, NFE2L3, NGF, NHSL2, NID2, NKAPL, NKIRAS1, NMT1, NOCT, NOTCH3, NRARP, NRSN2, NSA2, NT5DC2, NUAK1, OAF, OLFM2, OPA3, ORMDL1, OSBPL10, OSMR, PACSIN3, PALM, PAM16, PCDH1, PCOLCE, PDE10A, PDE1A, PDE4B, PDGFRB, PDIA5, PDLIM7, PFDN5, PFKFB2, PGCKA1, PGF, PHLDB2, PHLDB3, PHTF1, PIP4K2C, PKD1L3, PKD2L2, PLA2G2A, PLAC9, PLEKHA4, PLEKHG3, PLK3, PML, PNKP, PNRC1, POLD2, POLR2B, POLR3D, PPA1, PPP1R17, PPP1R18, PPP1R1C, PPP1R3B, PPP4C, PRKACA, PROCR, PROSER3, PRR13, PSMC4, PTGES2, PTGIR, PTMA, PTMS, PTP4A3, PTPA, PTPRE, PTRH2, QPCTL, RAB26, RAB3D, RAB6B, RAD23A, RAI14, RARA, RARRES1, RASL12, RASSF1, REC114, RELB, REM1, REXO4, RGS3, RHBDD2, RHBDD3, RHD, RIOX2, RNF122, RNF212B, RNF24, RNF5, RPL23, RPL23A, RPL27A, RPL7, RPLP0, RPLP2, RPS18, RPS25, RPS29, RPS8, RWDD1, SCAMP3, SCUBE3, SDC2, SEC24D, SELENOM, SEMA5A, SEPTIN4, SERPINE3, SGMS2, SH2B3, SH2D3C, SHISA5, SIPA1L2, SLC16A7, SLC25A20, SLC25A25, SLC25A39, SLC29A1, SLC2A4, SLC2A6, SLC44A2, SLC51B, SLC52A2, SLC5A9, SLC60A1, SLC7A5, SLC8B1, SLC9A5, SMC1B, SMDT1, SMYD1, SNCG, SNRPD2, SNX33, SOCS3, SOCS5, SON, SORBS3, SOX4, SPAG1, SPHK2, SPHKAP, SPIN3, SPINT2, SPRTN, SPRY1, SRA1, SRC, SREBF1, SRPX2, SSTR2, ST3GAL1, ST3GAL5, ST8SIA1, STAC, STAMBPL1, STARD8, STAT3, STK40, STX4, SURF6, SYNGAP1, SYNPO2, SYPL2, TAGLN, TBCC, TBX20, TBX3, TCEAL9, TECRL, TES, TEX14, TGFBI, THBS4, TIGAR, TIMM17A, TIMM8B, TIMP1, TINAGL1, TM4SF1, TMEM165, TMEM182, TMEM214, TMEM87B, TNFAIP1, TNFRSF1A, TOB1, TOMM40, TP53I11, TPM2, TPRG1, TRMT10C, TSPAN15, TTC7A, TTYH1, TUBA1B, TUBB, TUBB4B, TYMP, VASN, VASP, VSIR, WDR46, WDR77, YARS1, ZNF22, ZNF3, ZNF385A, ZNF423, ZNF521, ZNF697, ZNF707, ZSWIM4, ZYX

Column: NIHMS1835045-supplement-Supp_table_27_8.xlsx-control_PVneg-Gene
Genes (807): A4GALT, AAMP, ABLIM1, ABT1, ACAA1, ACADVL, ACP2, ACTB, ACTC1, ACTN2, ADA, ADAM23, ADAMTS5, ADAMTS9, ADCYAP1R1, ADIRF, ADISSP, ADPRHL1, ADRB1, ADRM1, AGBL1, AGPAT2, AGT, AHI1, AKR1B1, ALG3, ALKBH2, ALPK2, ANAPC1, ANAPC11, ANGPTL4, ANKRD2, ANKRD37, AP1B1, AP2M1, AP2S1, APEX1, APOBEC2, APOD, APOE, APRT, AQP7, ARAF, ARF5, ARF6, ARFIP2, ARFRP1, ARHGDIA, ARL6IP4, ARL6IP5, ARMCX3, ARMCX6, ARPC1B, ARPC5L, ARSB, ATAD3A, ATAT1, ATF4, ATF6B, ATP1B1, ATP2C2, ATP5F1B, ATP5F1D, ATP5F1E, ATP5IF1, ATP5MC1, ATP5MC2, ATP5MC3, ATP5ME, ATP5MG, ATP5MJ, ATP5MK, ATP5PD, ATP5PF, ATP6AP1, ATP6AP2, ATP6V1F, ATP6V1G1, AUP1, AURKAIP1, B3GAT2, BAG1, BAX, BCAM, BCO2, BGN, BHLHE40, BICDL1, BMX, BOLA3, BRIX1, BRK1, BSG, C14orf119, C14orf180, C1QBP, C1orf35, C1orf54, C3, CACNB1, CALHM2, CAMK1, CASQ2, CAVIN2, CBR1, CBX3, CBX6, CCDC137, CCDC174, CCDC183, CCDC85B, CCL2, CCNG1, CD151, CD248, CD38, CD63, CD9, CDC37, CDC42EP1, CDC42EP2, CDH2, CDH20, CDH3, CDH4, CDK2, CDK5RAP3, CEBPB, CENPT, CFAP410, CFL1, CHAMP1, CHCHD10, CHCHD2, CHMP2A, CHRD, CHRM2, CHST9, CIAO1, CIAO2B, CIB1, CISD3, CKMT2, CLIC1, CNPPD1, CNTNAP5, COA6, COASY, COCH, COL1A1, COL6A2, COPE, COPS6, COQ10A, CORO1B, COX4I1, COX5A, COX5B, COX6B1, COX6C, COX7A1, COX7A2, COX7B, COX7C, COXFA4, COXFA4L2, CREB3, CRHR2, CRIP2, CSDC2, CST3, CTSL, CUEDC2, CUTA, CWC15, CWC25, CXCR4, CYB5R3, CYBA, CYC1, CYCS, CYGB, DAZAP2, DDAH2, DDIT3, DDOST, DDT, DDX39A, DES, DGKG, DIAPH3, DMAC2, DNAAF2, DOCK3, DPAGT1, DPF1, DPF3, DPH3, DPM2, DPP7, DRAP1, DRC2, DSCAM, DUS2, DUS3L, DUSP1, ECM1, EDF1, EEF1B2, EHD2, EID1, EIF1, EIF1AX, EIF1B, EIF2B4, EIF3I, EIF4A1, EIF4A2, EIF5A, EIF5B, ELOF1, EMC6, EMD, EMILIN1, EMP3, ENO1, ENO3, ENTPD2, EPOR, ERBB4, FADS3, FAM43A, FAM50A, FBXW5, FDFT1, FGF12, FHL2, FHOD1, FHOD3, FLNC, FLT3, FLYWCH2, FRMD5, FSD2, FTL, FYRD1, G0S2, GABBR2, GADD45B, GADD45G, GALNT17, GALNTL6, GAPDH, GCLM, GET3, GGT5, GJA4, GLA, GLUL, GNG11, GNG5, GOT1, GPAA1, GPANK1, GPAT2, GPC5, GPS2, GPX3, GRAMD1B, GREB1L, GRIK1, GSS, GSTK1, GSTP1, GTF3A, GUSB, H3-3B, HACD1, HACL2, HAX1, HDAC1, HES1, HEY2, HIC1, HMCES, HMGN3, HNRNPA0, HNRNPA1, HOOK2, HOXB2, HRC, HSD17B10, HSPB3, HSPB7, IDH2, IDH3B, IDH3G, IFITM2, IFITM3, IFRD2, IGFBP6, IK, IKBIP, IKBKG, IL18, ILF2, IMP4, IRF2BPL, ISCU, ISOC2, ISYNA1, ITPRID1, JTB, KANK3, KAT5, KAZN, KCNJ6, KCNQ1, KGD4, KIF22, KLHDC8B, KLHL31, KNG1, LAMTOR3, LAMTOR5, LDHA, LDHB, LGALS1, LGALS2, LINGO2, LMF2, LMNA, LMOD3, LPAR6, LRCH4, LRP4, LRRC32, LRRC39, LRRC9, LSM1, LSM5, LYSMD2, LYSMD3, M6PR, MACROD2, MAF1, MAGED2, MAN2B1, MAP1A, MAP3K19, MAPKAPK3, MCFD2, MCM4, MCRIP2, MCRS1, MDH2, MED9, MEIOC, MEST, MFGE8, MGAT4C, MGST1, MICOS13, MIEN1, MLF2, MLIP, MLX, MOB4, MPDU1, MPG, MROH8, MRPL14, MRPL28, MRPL32, MRPL34, MRPL50, MRPL55, MRPS12, MRPS18C, MRPS21, MRPS26, MRPS7, MRTO4, MSC, MT-CO1, MT-CO2, MT-ND2, MT-ND4, MT1E, MT1M, MT1X, MT2A, MTCH1, MTUS2, MYBPC3, MYG1, MYH13, MYH6, MYH7, MYH7B, MYL3, MYL6, MYL7, MYL9, MYLK3, MYO18B, MYOM2, MYOM3, MYOZ2, MYPN, NAB2, NACA, NARS1, NAT9, NAV1, NAXE, NCAM1, NCBP2AS2, NDRG2, NDUFA1, NDUFA12, NDUFA6, NDUFAF3, NDUFAF4, NDUFAF8, NDUFB1, NDUFB11, NDUFB2, NDUFB3, NDUFB7, NDUFS2, NDUFS3, NDUFS5, NDUFS6, NDUFS7, NDUFS8, NDUFV1, NEBL, NELFE, NEURL1, NFKBIA, NGF, NHP2, NIP7, NMRK2, NOA1, NOL7, NONO, NOP10, NOP16, NOP53, NPEPL1, NRAP, NRSN2, NT5DC2, NTM, NUPR1, OLFM2, OST4, OTUB1, OXA1L, P3H1, P4HB, PABPC1, PACRG, PACSIN3, PAM16, PCBP3, PCIF1, PCOLCE, PDE6C, PDGFRB, PDHB, PEBP4, PEX16, PFDN2, PFDN5, PFDN6, PFKFB2, PFKM, PFN1, PGAM1, PGAM2, PGBD5, PGCKA1, PHACTR1, PHF1, PHLDA1, PHPT1, PIH1D1, PIP4K2C, PIP4P1, PIP4P2, PKM, PKP2, PLA2G2A, PLAC9, PLEKHA7, PLET1, PLIN2, PLK3, PLN, PLP2, PLPBP, PMM1, PMVK, PNRC1, POLD2, POLR1F, POLR2C, POLR2E, POLR2K, POLR2L, POLR2M, POPDC2, PPIL3, PPP1R14A, PPP1R14C, PPP1R16A, PPP1R1C, PPP1R3C, PQBP1, PRDX6, PRELID1, PRKAG1, PRMT9, PROSER3, PRPF31, PSAP, PSMA7, PSMB3, PSMB4, PSMB6, PSMC3, PSMC4, PSMC5, PSMD7, PTGES2, PTMA, PTMS, PTP4A3, PTPRO, PYURF, QTRT1, RAB13, RAB20, RAB26, RAB34, RABAC1, RACK1, RAD23A, RALYL, RAMP1, RAN, RANBP1, RAPGEFL1, RASSF1, RBFOX1, RBM3, RBM8A, RCC1, RGL3, RHBDD2, RHOC, RHOT2, RIC3, RNF126, RNF212B, RNF5, RPL10, RPL10A, RPL11, RPL12, RPL13, RPL13A, RPL14, RPL15, RPL18, RPL19, RPL21, RPL23, RPL23A, RPL24, RPL27, RPL27A, RPL29, RPL3, RPL31, RPL34, RPL35, RPL35A, RPL36AL, RPL37A, RPL38, RPL3L, RPL4, RPL41, RPL6, RPL7, RPL7A, RPL8, RPLP0, RPLP1, RPLP2, RPS11, RPS14, RPS15A, RPS16, RPS18, RPS19, RPS19BP1, RPS2, RPS20, RPS21, RPS23, RPS25, RPS27, RPS27A, RPS28, RPS29, RPS5, RPS6, RPS7, RPS8, RPS9, RPSA, RTRAF, RUVBL1, RXRB, RYR2, S100A11, S100A4, S100A6, SAT2, SBDS, SCAMP3, SCAND1, SCNM1, SEC61B, SELENOK, SELENOM, SELENOS, SERF2, SERTAD3, SF3A2, SF3B2, SF3B6, SGCD, SH3BGRL3, SH3GL2, SH3RF2, SHC4, SIGIRR, SKIC2, SLC25A11, SLC25A3, SLC25A39, SLC25A4, SLC25A5, SLC25A6, SLC29A1, SLC2A4, SLC2A6, SLC35B1, SLC35F1, SLC39A1, SLC39A13, SLC39A7, SLC41A1, SLC47A1, SLC48A1, SLC4A3, SLC51A, SLC60A1, SLC75A1, SLC7A6, SMDT1, SMIM30, SMYD1, SNAPIN, SNCG, SNRPA, SNRPB2, SNRPD2, SNRPE, SNU13, SORCS1, SPAG7, SPCS1, SPDYE2, SPHKAP, SPNS1, SPON2, SPSB3, SPTB, SRL, SRPRA, SRPX2, SRSF2, SRSF3, SRSF5, SSNA1, SSR2, SSTR2, ST3GAL5, STUB1, STX10, STX3, STX4, SUMO3, SUN2, SYF2, TAF13, TAF7, TAGLN2, TBCC, TCEAL1, TCEAL4, TCEAL8, TCEAL9, TECRL, TENM2, TGFB1I1, THAP7, THBS4, THSD4, TIMM13, TIMM17A, TIMM44, TIMM8B, TIMP1, TINAGL1, TINF2, TM4SF1, TMA7, TMBIM6, TMED2, TMED9, TMEM120A, TMEM132D, TMEM138, TMEM147, TMEM178B, TMEM208, TMEM258, TMEM38A, TMSB4X, TNNT2, TOB1, TOMM40, TP53I11, TPGS1, TPI1, TPM2, TPPP3, TRABD, TRAPPC2L, TRDN, TRIM54, TRIM63, TRMT10C, TRMT112, TSN, TSPYL2, TSSC4, TTC7A, TTYH1, TUBA1B, TUBB, TUBB4B, TUFM, TXN2, TXNRD1, UBA52, UBL5, UBXN1, UFC1, UQCC3, UQCR10, UQCRC1, UQCRFS1, UQCRQ, URM1, UROD, USE1, USHBP1, USP2, USP39, VASN, VDAC3, VMA12, VPS28, VSIG2, WDR45, WDR55, WDR77, WNT6, XIRP2, YIF1A, YIPF2, ZFAND2B, ZNF22, ZNF385A, ZNF565, ZNF675, ZNF830, ZYX
